Paper: PMC9357191 (part 21 of 28)
Source: Rummagene, which extracts columns of genes from supplementary tables. Genes are given as human symbols even where the study used another organism, and not in the table's order.

Column: cir-22-0040_supplementary_tables_s1-s7_suppst1-7.xlsx-Supplementary_Table_S3-Unnamed_143
Caption: Click here for additional data file
Genes (491): USPL1, AMDHD2, SIPA1L1, SLC5A3, HCK, C1orf35, ZFR, NDUFAF8, FFAR4, E2F1, STS, ARHGAP19, DMRTA1, EPB41L2, BBS2, LPIN1, ARMC1, POLR1F, AP1B1, NAA30, ACTN3, FOSB, OTUD1, SYPL1, CD72, PLA2G4A, OGFOD3, PTBP1, MLYCD, JADE3, ZWINT, TPR, DNMT1, SNRPA, HHEX, RAP2A, CXCR2, PPCDC, SPATA12, SPC24, HLA-C, ADGRE2, IDNK, HSD11B1, HSD17B11, SOX2, L1TD1, PSMD9, BMPR1A, CUL9, C19orf12, ZFYVE21, APOBEC1, ATG7, EDNRB, CD7, EIF1AX, RPAP3, LRBA, MGAT5, KDM7A, MRTFA, LRRC3, FNBP1, ZMYND8, KLHL8, DOCK11, RHOC, MATR3, AP3S1, ATP23, CACNG5, OAS1, SLC2A3, MXI1, TIMM8B, ENPP1, PROCR, SLC15A2, IFNA16, CYTH2, ZNF217, DLEU7, DAAM1, BAIAP3, NAXE, TOMM40, DDX23, LDHB, RARA, SCCPDH, CCSER2, UBE2Q2, NFKBIZ, CLIP2, KIF16B, CD5, UGP2, TNKS, ATP5MJ, GRK2, SLAMF1, DHX58, KCTD13, TRPV2, EIF4A2, STRADB, ADPRM, GZMB, PTCD1, STIL, FOS, ZNF182, ARAP3, PXN, CISD1, SECISBP2, MED12, SPP1, LMBRD1, ZCRB1, TSPAN7, ATP5F1E, OR5L2, MTHFD1L, PLCG2, DDX55, ENG, LARP7, CXCR3, ENTPD3, RASSF5, GCNT1, PRKDC, KISS1R, UQCR11, NRIP2, SPSB1, RPS6KA2, LTAP1, LRRC38, AHNAK, USP53, BTN1A1, BBS12, ETFB, TREML1, SIK1, DEFA4, SAMD4B, TBX2, NR1D2, ARFRP1, CTNNBIP1, SMIM3, BSG, CPT2, CERK, IL7R, LAT2, TTC28, DACH1, TAX1BP1, RALGAPA1, KBTBD2, TDRD7, BEND5, POLR3H, ARHGAP31, AKR1B15, LMO4, PSAP, SOS1, MALT1, PLK4, GRAP2, HNRNPLL, SLC9B2, HLA-DRA, IL10RA, SV2B, UBASH3A, DNAJB1, ZNF292, SMYD2, RHBDF2, ATOSB, BCL2L14, FGL2, HMHB1, SOX1, CENPP, NOCT, NUP85, TMEM176B, TESC, TMEFF1, GML, IBTK, MATN1, RPP25L, NUDT5, RCN1, EIF3D, NDUFV3, TPD52L2, PAICS, TAC3, ADAMTS16, NDRG2, PKIB, RAB8B, ACTA1, NSMF, ACRBP, SPATA46, SLC11A1, AGRN, IRF9, TNFSF8, UBL3, CABIN1, ZNF592, B3GALT6, CNN2, ZNF385A, SARS2, ZAN, GSR, PCLAF, SLC20A2, KIF14, RSBN1, TUBB4B, LRRCC1, B4GALT1, PALD1, ZNF274, PLA2G2D, WDR43, ITGB3, PLS3, COIL, BNIP2, RNF13, BLK, DUS1L, COQ8A, FBXL12, RHOQ, BRD3, HEY1, LMNB1, RRAGC, PITPNM1, STAP1, NFIL3, PPA1, MBD4, ATP5F1C, CCS, IRF4, DBNDD2, TRAFD1, APOH, CCDC12, DRC11, RPL22, CERCAM, MEF2D, C3orf80, ALDH3A2, BTAF1, ZNF24, CD160, KLF7, TMEM208, CD96, ADCY1, RPS6KA4, MYO1C, AVEN, AP4E1, CENPT, S100A11, WDFY3, CDK19, CEMIP2, GNB4, ECE1, GTF3C1, SCAI, CRCP, SUOX, CDCA4, MTHFD2, PPM1D, MAPK8IP1, ITIH4, FAAH, SLC18B1, ADORA2A, SPAST, NDRG3, SLC66A2, CA2, CYRIB, DNAJC10, ZNF239, APP, FCGR2B, ANXA1, CCRL2, SH3BP5, APOBEC3G, ARL14EP, RGS6, SBF2, CHCHD10, COL18A1, NCAPH, NMRAL1, IFT172, BCAS3, EDEM2, SEMA7A, ELOA, KPNA6, PLCB1, CD86, MMP10, TM2D1, TMBIM1, KCTD14, TNFAIP3, SLFN5, DZANK1, SPCS2, MTMR4, LPCAT2, UTP18, P3H3, PDGFC, MEAF6, SPINK2, RARB, NOB1, RBM26, CASR, SP110, ALAS1, CLEC5A, EIF1AY, ZNF668, EIF3L, SGCG, NUS1, RBM45, SLC44A1, BIN1, MKI67, TCF12, YES1, CMC1, IL12RB1, GNL3, MBP, PLEKHG2, MYOF, ACSF2, COX16, MTMR3, KCNN4, GOLGA4, SLC3A2, ACAT1, HELZ, C1QTNF1, TTC3, FLOT1, NGLY1, FRAT2, ADAMDEC1, PARP3, TRNT1, DDX49, USP29, NSDHL, SLC20A1, TRA2A, TRAK1, MAGOH, PISD, BTG2, KIF3C, SPTLC1, NUDT1, CDKN2D, ADAT1, TIMP1, CELF2, FDPS, TMEM9B, RPS19BP1, ABCC3, C2orf76, RGL2, CKS2, PRKAR1A, ACER2, BUD31, AMOT, FAM199X, SYNJ1, PLCD1, TMEM50A, PDRG1, SPACA1, NELFCD, ABCB8, GALM, ARFGAP3, ATPAF2, CCKBR, ATP1A1, WAPL, KLHL22, SLC13A3, DUSP22, ABCC6, FYN, DNAJB4, COL5A2, RPL37, SRP19, STX11, OSBPL11, LYPLA1, RCSD1, EGR2, TPI1, ATP5F1D, EEF1D, RPL14, CDK1, STARD13, MCOLN2, LHFPL6, PRDX6, CYTH1, ESD, SLC25A6, SOAT2, PPT1, WHR1, CYP4F12, MTFR1L, HIPK2, TRIM17, RCHY1, SPINDOC, OPA1, RBM4, HCST, FGD3, CD247, LRRC1, CEP128, MSANTD3, CD34, ANKMY2, IL6ST, MBD2, ATP6V1F, RFLNB, HDAC2, TIMM13, TMEM181, PRELID3B, ZNF707, DIP2B, PIK3IP1, SLC1A2, RAD54B, MRPL38, WEE2, PRKAA1, GAPVD1, SLC6A5, TRIM37, ATXN1L

Column: cir-22-0040_supplementary_tables_s1-s7_suppst1-7.xlsx-Supplementary_Table_S3-Unnamed_144
Caption: Click here for additional data file
Genes (486): C12orf75, SPATS2L, LGMN, CNDP2, RENBP, IFT57, AKIRIN1, LOC647264, NMD3, GLIS1, TLR2, EMD, LLPH, SATB1, ADAP1, MAN2B1, YPEL3, RHOBTB2, EHD1, TMOD3, DAXX, TXNDC11, HM13, POP7, LAMTOR4, TNFRSF21, HNRNPDL, SMAD3, NIPSNAP2, PIGP, RRM2, SIM1, CNPY4, FUCA1, CASS4, XPNPEP1, EEF1A2, HDAC7, IGF2R, HTR3B, SH3TC1, ITPA, COMMD1, LIPI, ASF1B, RGP1, ZBTB16, RIBC1, BEAN1, HEMGN, FAU, C11orf86, AP1S3, EMC2, PRKCSH, ARHGDIA, NXF1, CASP12, SPI1, NAV2, MEF2C, PEX11A, LYSMD2, BTAF1, NRCAM, PRDX2, RHBDL1, SPN, CYP4F2, MFHAS1, VIM, STAT5B, WBP2NL, ACOT7, ARFGEF3, EIF3A, AXIN2, SUSD6, PPBP, TNS3, H2AC18, RAB5B, FAM117A, DALRD3, TLE4, KANSL1L, ALDH4A1, CNOT2, SLC39A9, MT4, MKRN2, PLCH1, PPT1, ANKRD27, RIDA, ATG4B, MPHOSPH9, SELENOH, CD247, STEAP3, CPA6, FDPS, PTS, PTPN18, RAB34, RPL17, E2F7, H2AC1, IL12RB2, HPF1, SCAP, LRRC59, SP7, DCAF8, AIMP1, SLC3A2, TMEM38B, ADPRS, MYC, WASHC3, ARHGEF4, H1-4, PRG4, KLF13, PPFIBP1, SEMA6A, CHCHD4, GNPDA1, MOAP1, IL1RN, KSR1, MRPL35, ACAP1, CCDC15, CRACR2A, WASHC4, CDC14B, RCN2, RAB4A, ZBED5, GPR82, LTBP2, BBIP1, HCFC1R1, ABCB1, NEU1, SUGP2, DDX47, EIF5A, CXCL2, RIOX1, KLHL7, PAIP2, PDGFRL, MORF4L1, ARHGAP15, TENT5A, BCAM, WEE1, C18orf32, LRRIQ4, DDB2, DAZL, FEN1, HRH4, PDE3B, PLCD1, FGD3, TRIM47, PTPRC, WASF2, MSH3, IL6ST, AMIGO2, PLD4, FAAP24, DOK1, SLC35G1, PRMT2IP, TMCO6, RPS14, SERTAD2, NKX2-5, SDCBP, C3AR1, TCF15, TRIO, ACADL, MX2, STX2, ARRB2, NR4A3, ARHGDIB, SRM, IDH1, FBXL12, LXN, SFXN2, ACKR3, TIMM8A, TIMM8B, GBP4, PRKCE, RRAGC, HACD2, KCNE3, MED14, TBX15, LYPD6B, SDCBP2, HPGD, IGFBP3, ERP29, SLC38A4, TAF1C, RRM1, NRXN1, TBXA2R, PRKD2, QRICH1, TRNT1, CHUK, SLC44A2, EDARADD, LMBR1, TM9SF1, ZNF460, CYP4F3, MICAL3, OAS1, NIBAN1, LIG3, BUB1B, SLC2A1, ZCCHC4, ARFGAP2, GCSAM, GPSM3, SLC15A3, EVI5, CSNK1D, DEPDC1B, FAM219A, CRK, DDR1, PSME4, POGK, HNRNPAB, CERK, ESS2, IRAK3, ABRACL, EEF1G, INPP4A, HECA, BOLA2, NDUFV3, KAT7, CTSB, UFM1, TBC1D17, FAM219B, SPOPL, PRKRIP1, PRKAR2A, ACYP1, VMA22, DNMT1, SEC24A, FAM78A, DNA2, WFDC1, KLHL29, LYPLAL1, USP38, SQSTM1, MORC3, GPRASP2, PDHA1, RNF122, CSF3R, NTMT2, LAT2, EOMES, FOXRED2, ULBP1, EGFL6, NDUFB9, TRPM2, RGS16, TRAF4, MYL12B, MATR3, POLR3K, IQCC, MDGA2, MEGF9, ATP5IF1, CNOT4, F2R, PSMD14, PHLDA3, ADPRH, ENSA, MEF2A, FAR2, TOB2, FNTA, TREML4, SLAMF6, RAB2A, VKORC1L1, STRAP, ZCCHC9, HINT1, S100A10, FLNB, APPL2, TMEM167B, LY6H, NREP, IARS1, FCRL1, FRMD6, ELF4, BHLHE40, DNMT3B, C18orf21, FBXL17, JAG1, ELF1, CENPC, NR4A1, PCYT1A, EPHX4, BCL3, PNOC, MAPK11, BCL9L, TBC1D4, XBP1, CA7, H1-1, FANCD2, PTPN6, UBL5, DUS1L, ODC1, BAIAP2L1, FIG4, LITAF, FGFBP3, ITGAE, LRPPRC, C3orf38, NEDD8, DPH5, EVA1B, SF3A2, WNT5A, SEMA4F, DOP1A, EIF2AK2, MRGPRE, FSTL5, COL4A3, POLR3E, TP53I13, HLA-DOA, PSMD3, ADORA2A, TBCEL, ATP1B1, UTP14A, METRNL, SEZ6L2, TXN, ZNF510, CIC, KIF23, ZFYVE28, CHAF1B, NOTCH4, TXNRD3, KIF2A, TSPAN3, PDE7B, SLC45A4, LTA, SLC52A3, PDPK1, NFKBIA, CDCA5, ADARB1, PPIA, PPP1R15A, ELAPOR1, IKZF2, TMED10, ZFP36L2, RASA3, SERPINB6, SPTLC3, GSTM2, NSUN4, PYGL, ITGB2, LRRC8D, FARS2, SINHCAF, SYNRG, TUBB4B, TTYH3, FTSJ3, RBMS3, RAD51B, HBEGF, DUSP1, AFP, CITED2, IL16, SIAH1, ZNHIT1, EMB, TOMM40L, PAK1IP1, CDK2, STAT4, SRPX, MED9, ZHX2, CA2, STYK1, ACP5, DENND1B, NTRK1, SPATA6, SYNE2, FOXO1, GALNT10, C19orf53, BMF, ZFYVE16, IRF8, PLEKHA1, NR1D2, DAD1, ACTRT1, SRA1, SNRPD1, CXCR4, SPOCK2, KIF20B, BMP2K, ITGAL, HRC, RASSF4, TLE3, NPC1, LCN2, FOXI1, LRRC45, NOCT, DNASE1L2, INTS6L, FAM156A, RCOR2, GDI1, NRM, DOC2A, HNRNPUL2, DPY30, ARL5A, S1PR3, NDUFAF5, SERPINB11, CAD, PIANP, DCAF13, RPUSD3, MRPL37, ADRB2, STK38L, MTFR1, TSPO, ACAD9

Column: cir-22-0040_supplementary_tables_s1-s7_suppst1-7.xlsx-Supplementary_Table_S3-Unnamed_145
Caption: Click here for additional data file
Genes (483): HAPSTR1, LYRM1, ANKRD40, RASA3, PHC2, ZNF235, LILRB4, OSBP, TRIM28, METTL23, SEC61A2, IFT52, APOBEC3B, KIF22, MAZ, MXD3, OPA1, TLR1, TIAM1, ANKRD30A, TP53BP2, BMP1, SLC7A2, UBC, OPCML, ARL6IP1, USP53, ACOT7, CCDC28B, GSTM5, PTGER2, BLMH, AP1G2, SPPL2B, TIMM50, LGMN, ELN, TMC8, SLC30A6, GRHL1, NSMCE1, SUDS3, CDC37L1, RAB19, SCMH1, CYP3A7, TIMM23, RRBP1, PTOV1, TXNIP, ABCG1, BIRC2, PABPN1, FASTKD1, CD2AP, LANCL1, AHNAK, HYCC1, COXFA4L3, ELK3, DHRSX, TBCE, ABCC5, MINDY3, TGM2, ACYP1, BRS3, HBEGF, VAV3, NCF4, UBE2G2, TSC22D3, SLC25A40, BRAP, GZMM, SLC25A6, ZBTB32, GPD2, DDX51, SEMA3C, F2, GSDMA, GZMA, CP, POLG2, INO80, GSTK1, EVC, NDFIP2, CD80, TTC4, RBBP8, HBM, SUB1, PHF1, STK25, ATP13A3, SSNA1, ZNHIT6, ADAM8, AK7, NUSAP1, BRAF, PRDX2, KSR1, ECT2, PPM1B, AKT3, RIPOR1, CITED2, AP1S2, ERBB3, CDC42EP3, TNFAIP2, CD68, DEUP1, SH2D2A, NDUFS3, PARP16, GNPDA1, TMEM140, CARM1, KLHL24, IL18R1, TXNDC12, HFE, GIT2, PSMA7, PLXNC1, SSH2, NFKBIZ, CAMK2A, C11orf71, AIFM1, R3HCC1L, HINT3, UTP4, CORO7, MTHFD1L, MELK, UTP20, RNF17, BOLA1, ERG28, SCN1A, ARL6IP5, CYP7B1, DPY19L1, ID3, SCUBE3, SH3BP5, RPL37A, IRF3, GABRR2, CD22, TBC1D4, SNRNP27, PKDREJ, RPAP2, PIK3R5, PACS1, THEMIS, TCP1, TSEN34, ATF3, KIFC2, VSNL1, TLR3, INTS3, PPP2R3C, TWSG1, SAMHD1, RWDD3, SELL, CDR2, DTX1, CDC45, BAIAP3, BLOC1S1, TMED1, TOR1B, RABGAP1, NCBP2, NPFF, MKNK1, MKI67, IFIT1B, CD5, RPL39, HINFP, WDR75, N4BP1, CAMK1D, FBXO41, TATDN1, TTLL1, ENDOU, SPOP, GCSAM, RNF14, FNTA, RYBP, MS4A7, SHLD1, FBXO6, GNPAT, HNRNPLL, NIPAL3, PDE6G, SPIB, KLK11, SPINK4, SLFN13, CYC1, PTGIR, IL16, RASD1, PKIG, ZDHHC23, DCAKD, NDRG1, AGPAT5, CLDND2, SNRNP200, NSUN5, SBNO2, ABCF1, BLOC1S5, CDKN2D, SLC22A17, RBM25, DHODH, GIMAP1, USP28, LDLRAD3, TMEM263, YEATS2, HARS2, WDR45, HES6, SACK1G, RASSF5, EIF3I, BHLHE40, DMXL2, KIF3A, SUCLA2, DYRK3, NLGN3, CAND1, IQSEC2, TSKS, GART, UBE2I, ABRAXAS1, UNC119B, CEBPD, FEN1, NUDT7, S100A4, DCTN6, TMEM165, ANGPTL7, AVL9, MX2, CMTM7, WDSUB1, CBLC, SDHAF1, CCNB2, HBP1, NOTCH3, CDCA8, RPL38, SCAMP5, ABT1, EPDR1, MESP2, CD40, DHFR, DDX1, EXD1, CDK2, NELL2, PTTG1, FKBP10, RPL36, UTP14A, SKIC8, DTL, ALDH5A1, MPST, METAP2, TCHH, RAB40AL, UFL1, EZH1, CDX4, CYTH3, GALK1, NVL, EEIG1, FURIN, SMPD3, REM2, RNF138, PTPRCAP, STK32B, FOXK1, CHRD, LRRC74A, ARID5B, STAM2, GSTM3, CDADC1, AFAP1L1, CTNND2, SELENOH, ZC3H7B, CALHM5, LAPTM4A, ANXA6, EPHA8, HMGXB4, MT1HL1, CCL8, SLC36A1, PNO1, MOB1A, DHX58, UCKL1, ATXN7L1, A1CF, SNRPD2, ATP10B, POT1, KDM4C, HPSE, UBASH3A, CD47, TIFA, IZUMO1R, CBFA2T2, FAM153A, CDKN2AIP, RAB10, HAUS6, NT5E, IRF7, NR2C2, SAMD4B, NLRX1, EXOSC1, GSR, CLTB, ZNF200, CERS6, ZC3H12C, GTF2A2, SPINT2, ATRNL1, LOX, DCP2, EIF2D, CDCA5, BANK1, CDC14B, PSMA6, BCKDK, CNOT12, WDR74, SERTAD3, SLC25A38, VAMP8, SEC61B, GTF3A, ENO1, IRF5, UQCRQ, AARS1, RPL31, DAB2IP, APLP2, MGAT1, IFIT2, HLA-DPA1, LZIC, LHFPL2, RGS10, GPATCH3, IDE, SLC46A1, PSG3, ADA, MGST2, HIPK3, REEP5, BTG3, GALNT1, RPS20, PBRM1, IER2, CALML4, COLGALT1, ERP27, ABCB11, LIPG, PLEKHG2, GRWD1, CMTM2, ZNF471, XRCC2, PRIM1, HSPG2, ZNF777, PRKRA, UPF3B, CCM2, ID2, SLC40A1, SSBP2, SLC25A17, DMTN, RIDA, TCP11L2, PALM, HNRNPU, MYC, PLSCR4, CCDC116, VMA21, TRAF3, SPATA24, PARP14, FZD7, CA6, INPP5A, SELENOS, TAF15, RETREG1, PELP1, NRIP3, C11orf68, TREML4, CRLF2, CALY, CNIH4, THY1, FCMR, ADCY7, SEC62, PEAR1, LENEP, SRCAP, AP1AR, AKAP12, SS18, TAF1A, NIT1, COTL1, FGA, ZNF112, IFNA8, RNASEL, DENND5A, DAP3, MCCC1, KLK8, ASAP1, SLC1A2, GLTP, ERH, NCAPH, TSPOAP1, MYL6, HIVEP2, CXCR2, HLA-DMB, DCDC2, NUPR1, B4GALNT1, CNIH1, GREM2

Column: cir-22-0040_supplementary_tables_s1-s7_suppst1-7.xlsx-Supplementary_Table_S3-Unnamed_146
Caption: Click here for additional data file
Genes (486): SLC30A10, CHIC1, TAGLN2, KCTD2, NDEL1, NRP1, PARP12, EXOSC8, RHOBTB1, PKNOX1, MIP, SERPINE2, FGD6, MAP7D1, FNDC4, RAD1, AURKAIP1, HNRNPA1, UCKL1, ITM2C, KRT76, PRRC1, GPRASP3, YJU2B, LTBP1, LOC728392, POLL, MALSU1, TIMM21, NMI, RBPMS, IRF6, ALAS1, STARD4, DDX18, COPRS, ZNF639, BKGD, P2RY6, TAFA1, UBAC2, KLF2, E2F6, SLC4A7, OXCT2, PIWIL2, DCUN1D3, NDNF, APEX1, SATB1, PCSK4, MAD2L1, LMO4, CCR7, MVD, SMARCD3, SSRP1, MKLN1, TXNRD3, GLB1L2, RGS12, IP6K1, MUC1, PPP1R13B, SPATA7, ENTPD1, IFT81, CREB1, GATA3, SC5D, MAD2L1BP, SNX4, SESN3, FAM53C, ACOT9, TBCCD1, EPM2AIP1, SLC35G1, RPL23, PCLAF, CCDC28B, RBM43, CD74, ATP8B2, MRPS31, IL12A, NUB1, PDZRN4, S100PBP, FDX1, ZAP70, GSR, APOD, LAMP1, RGS10, RFX1, CCDC117, ENOX2, LIPT2, LRRCC1, MPEG1, ITM2A, PLXND1, ANKRA2, PJA1, BEND6, SYT12, ZMYND11, PNPLA7, LYRM2, PGCKA1, GIMAP7, RRP1B, SSPN, POU6F1, PCDH9, GCLM, CENPA, TUBA1B, ARIH2, L1CAM, HOMER2, LENG8, PMVK, PLD3, GABARAPL1, IL17RB, SNRPD1, ROCK1, TRAP1, AIFM1, MCFD2, SCOC, PDE8A, KRABD3, ABHD14B, NR4A1, CEP170, NOMO1, FUBP3, PSMD4, VPS37B, RGS9, CNDP2, MRPS26, CRCP, TMEM98, PMM1, HSPB8, GTSF1L, EPS8, CD3D, COX6A2, DOCK7, GSN, STRADB, CBY3, CYRIA, LAMC1, ATP6V1E1, ARMCX1, NCAPH, NLRP1, MAEA, CCDC28A, GPRC5D, PFKFB1, PREX1, CIZ1, TBC1D10B, ZNF280A, ACKR5, METTL22, RIPK1, CEBPZ, UBR4, KPNA4, GALNT2, SERPINE1, RPS12, HRH1, TP53RK, H2AC21, GREM1, RPL30, KIAA0930, SQOR, CIAPIN1, CISH, INSM1, GBP4, USP20, METTL23, C1GALT1, GMNN, LSS, IFITM3, CPOX, HR, NDFIP2, TSEN2, ANGPTL3, SEC23B, DEFA5, FOLR1, MATCAP2, NAPSA, MTMR4, IL4I1, MRPS5, SEL1L3, ZNF281, OTULIN, CHI3L2, H2AZ1, PRM3, MYBL1, ARL8B, PEX11G, AXIN1, SPOCK2, SEC61G, PLCG1, CHST11, KLRG1, PURB, MELK, SERPINA1, KLRF1, DDX55, LGALS9, GADD45B, TIPIN, COPS3, ADCK1, CDC14A, PITPNC1, CLOCK, TENT5C, XKRX, ERRFI1, ADIPOQ, LANCL3, PTAR1, ACKR1, EEF1E1, HSP90AA1, NSG2, GSPT2, PPM1H, SRRM2, NCK1, FNTB, ABI3, DDX25, KIF4A, SCAPER, IMPDH2, RAP1B, CD79B, CASTOR1, CD244, TOMM34, HMGCS1, FAM117B, KCTD12, TMTC2, CCDC112, CNOT4, PRDX3, FAM111A, CORO2B, DCT, QDPR, BCL2L14, ZC4H2, PLAC8, CD40, XDH, HSD17B7, TLE4, GP5, HYOU1, ARHGAP26, SH3RF2, PTTG1IP, NFKB2, SSBP4, TRIM59, CPSF2, SLC2A6, NPLOC4, MINPP1, RASSF5, NIPAL3, COQ3, ITGA2, EFTUD2, PYCR3, SAFB2, MPV17, SQLE, RHOF, NDUFAF4, CHST1, NEDD8, PNPLA8, IDE, RBPJ, TACC3, PIWIL1, CASQ1, SF3B2, DPY30, PLEKHG2, DDX5, ANKRD50, UNC79, IRF8, CXorf58, HOXC6, RFC2, SEMA4F, PTPRM, PGAM1, CEP85, YTHDC1, ANAPC16, HLA-DMA, SLC35C1, NAA16, ATP7B, NCAPD3, DHRS1, MARCKSL1, CYP27A1, CFAP95, SAT1, CORO2A, APOBEC1, NEMF, ATP5F1E, NCR1, CYBB, JAK3, SIDT2, LTB, TRAPPC12, H3C1, HGSNAT, GAK, TMEM33, ZKSCAN3, SHISA5, USP3, ANXA2, CCDC150, SLC25A4, RPS21, TMEM70, AQP4, ZEB2, FOXO4, SYT9, RASGRP2, MNT, MRPL9, TMEM229B, IFT57, SUPT7L, RAB9A, ZNF169, PNPLA6, BHLHE40, C19orf33, CDKN3, WASHC4, GTF2H4, DDX19B, ZNF394, RPN1, ICAM4, RAP1A, HTT, ITGAM, LAPTM4B, CT83, COA5, RPL18, DERL1, BCL6, CDH2, CARM1, EPO, EPHB6, LXN, CD28, RPS3, RGS5, ANKMY2, LPCAT2, CARHSP1, HIGD1B, PML, TRAPPC3, UBA7, TSHZ2, TFPI2, BCL3, SERPINB1, DRP2, SPART, SNX30, SPG7, MYMK, CD99, PLEKHN1, F2R, PIP4P2, SGSM2, PKIG, ITGB5, LRG1, UNC119, VNN2, IPO4, EYA2, OPTN, CHST4, SLC39A8, FUT8, TAGAP, RTN4IP1, TF, SOWAHC, CCKAR, TCL1A, SSR2, FEM1C, PLOD2, HOXC11, PRMT2IP, BCKDHA, TC2N, LCMT1, PTPRF, KNG1, MKRN1, LPXN, ATP10A, MS4A1, GTF3C5, THOC7, GPT2, RNF150, CHRDL2, CACNA1D, TUBA4A, CHEK2, TECPR2, MICALL2, S100A5, MDM2, HNRNPK, C3orf80, TRDN, ALDH2, CALU, UQCRQ, CEP162, TSPO, NAGLU, ACTN1, INSIG2, RNF38, DRAXIN, OGDHL, PDK1, CCL5, ATP5PB, USP12, TCF19, THBS3, CALM1, PCK1, VPS54

Column: cir-22-0040_supplementary_tables_s1-s7_suppst1-7.xlsx-Supplementary_Table_S3-Unnamed_147
Caption: Click here for additional data file
Genes (488): PPA1, ZNHIT3, PRSS12, DENND3, POU2F3, SLC11A2, RGS2, KIF13A, TNKS2, PADI4, DAZAP1, SUCLG2, INTS6L, PDIA6, MKI67, MRPL21, SPP1, KBTBD3, GRPEL2, NKD1, PRPS2, TMEM123, ZNF644, JUP, PUS7, NVL, GSAP, TENT4B, ACOT7, POP4, ST14, GPN1, WDR43, KERA, LYPD5, ZNF157, TNFSF10, TUT7, SUN2, DENND2D, PBK, IKBKE, AHCY, DDX51, SEC11A, MUC16, GNG12, LY96, ATP5F1A, LBP, CLPX, MRPL41, MRPL17, ITM2C, MARCKSL1, CASP1, RAB35, TOP6BL, LCOR, FCF1, PRAF2, NPDC1, DNA2, PML, COQ9, CCNYL1, RUSC1, CTSS, METAP1, USP24, CD160, KCNU1, SLC31A1, NRCAM, PIAS4, SPIN2A, LIFR, COMMD3, HPCAL1, FIGNL1, ANXA3, FOXC1, GXYLT2, INMT, MTCH1, C2CD3, PARL, SEMA4C, SGO1, MEPE, MGAT1, GRAMD1B, PDK1, ANXA4, N4BP2L2, C18orf21, TIFA, F2, UBASH3B, SLC12A7, SLC39A1, TPST1, PPP3CC, PHLDB1, RNF123, YWHAB, MAP3K8, MED13, RWDD4, CETN2, RRP9, AFDN, RRAS2, BRAP, ZNF148, TYROBP, KRT76, CIAO2A, FASLG, ZNF266, C22orf39, PLCL2, CEP41, ZNF646, TSPAN4, N4BP3, MUC5B, DDX31, ITGAL, SEC63, BCL2L11, POU2F2, CKAP4, CD7, GOLIM4, SNF8, TMBIM1, CGGBP1, TAFA2, CDC16, BIRC3, SH3BGRL3, PPP1R3B, HDAC7, SLC7A6, SYAP1, GUF1, RHOQ, NUMB, ETFDH, IL6R, SLC49A4, COQ10A, CCT4, TWF1, INIP, MDFIC, ELOVL7, TET1, SORCS2, ZKSCAN3, HBA2, CYFIP1, ZNF418, RWDD1, HEATR5B, FYN, DDAH1, PIGH, STARD4, CDCA4, CHEK2, TXN2, SIT1, OTUD4, COL16A1, RND2, SCAMP1, SERINC5, PHF7, TECR, ADAM2, UTRN, MTMR14, TOR3A, PTGS2, C1R, SMAD3, NIT1, SPINK4, ITPK1, PKD1, OSBPL5, GLTP, DVL1, PTGER4, SRRD, HNF4G, LMBR1, PA2G4, RSL1D1, FGD1, RREB1, SNX14, RAB14, ALKBH4, ERP44, PANX2, WDR13, EHHADH, EXOSC2, DTYMK, EFNA1, MEGF9, ERO1A, CSF1R, ZFP36, NEUROD4, FOXO1, GADD45A, HSPA9, DNAJB2, DCTN3, ADSS1, TMEM127, KLRD1, RNF169, ATP2B1, HAL, PRR11, TIMELESS, MLLT6, ADA, UBE2S, ENOSF1, RASD1, MYO6, LSP1, COL10A1, NCMAP, ALDH2, FAM43A, CIC, CPNE3, DENND6A, TREML1, FAM162A, RPUSD4, GYPB, NOL7, MAGEF1, TMEM37, RAB3B, BAG2, FAM20B, WASHC5, BACH2, S100A10, SMAGP, VPS13B, THY1, PNPLA5, HSPA12A, SLC35B1, FIBP, GGPS1, TRD, YKT6, TMF1, XRCC1, VWA3B, ARHGEF7, RAB31, CNTD1, SNRPD2, EPCAM, TEX38, ISX, STK17B, NRTN, CACNA1E, LIPC, VIPR1, POGK, DOK1, TRIP6, RAB5C, KCTD20, ADAM8, PTPRA, ZBTB10, VPS13C, DGKQ, GNPTAB, GNAI3, VPS36, ABRAXAS1, S100PBP, KIF20A, ITIH2, THAP4, CORO1C, DOT1L, PDCD1LG2, PPP1R10, CMBL, EEIG1, RPS6, ALOX12, RUFY2, NAA15, LRRC39, GRIA1, ARID5A, PIK3IP1, TNFRSF1A, MTFP1, ZWINT, S100A8, BCKDHB, CD40, OAS1, CSNK2B, FBP1, AAMDC, MUC13, FAM171A2, PRMT5, ELL2, CENPI, BBS9, CNKSR2, PLAAT3, CACNB3, ZNF136, BAHD1, OPN3, RLIG1, ZSWIM1, PRPF8, ITGA9, GPX4, RBM23, PRDX4, LUC7L2, PICALM, STAM2, SLC7A14, HARBI1, DPY30, ZNF512B, MN1, DDN, ATP6V0E1, LOC728392, KCTD10, PDK3, DEF8, NECAP1, NOA1, TACC3, STMN1, NBEA, CDCP1, TESK1, JUNB, CHST15, RCC1, SIGIRR, PNKD, IFTAP, ACD, FLCN, FAM219B, TMEM68, EVI5, PLA2G4A, NUP85, POC5, FARP1, BST2, FRMD8, TFDP1, ZCCHC24, ARL4C, PIGK, ITGAV, CALHM6, NCOA1, LBX1, TRIP10, CST3, LAMTOR1, SORL1, DRGX, TUSC2, ASPG, RAB30, PAK1, LRRC8C, HSPA4L, PIGS, LOXL1, IL36G, FHIP1B, GALK1, KRT10, NAT1, DDIAS, PDPK1, KPNA6, KHDC3L, ISG20, H1-2, RPS6KA2, CD3G, SIAH2, FAM120AOS, SYN3, TM9SF3, NFIL3, CLTB, NHERF1, HSP90AB1, SAP30, ETV6, CEP68, RTN3, IL4R, ZNF839, XPA, CD300LF, STON2, DDX28, RNF13, ASF1B, SGSH, IKZF3, LDB2, GMFG, RECK, PLEKHF1, CMC2, PI4K2A, KLRG1, CD69, MYO1F, SUOX, OSTC, ACSL6, VARS1, CRYZ, PTPN1, H1-0, NSF, SDF4, RAB33A, DNAL4, PPP1R37, NLRP12, GZMA, PTPMT1, OXR1, ARHGAP18, COQ4, KCNAB1, MST1, FBXL14, MAMLD1, GAB2, KIRREL3, DHX30, ABHD15, SUPT4H1, TEDC2, DBP, EIF3B, CAMK2D, ALB, DLGAP4, ADCY5, HR, UQCR11, CHD7, RARS1, NAF1, CRCP, TMEM43

Column: cir-22-0040_supplementary_tables_s1-s7_suppst1-7.xlsx-Supplementary_Table_S3-Unnamed_148
Caption: Click here for additional data file
Genes (483): DACH1, RRM2, KDELR2, GASK1B, KLHL6, GZMM, CCR9, FBXO22, CR2, MMGT1, POFUT4, NOLC1, HIBCH, RFWD3, ILF3, ZNF623, DPCD, APOBEC1, DOK2, PLEC, SNAP23, RPL27A, EPS15L1, ZNF213, ACYP1, RS1, NREP, ITGB2, DNTTIP2, MED23, GALNT7, KBTBD2, RAI1, C1QB, LGALS3BP, GLUD1, PLK3, LYSMD3, UBLCP1, C20orf96, TNIP1, ATXN2L, SLC35D3, TAGLN2, ICOSLG, PPA1, CYP2S1, MPPE1, CYP7A1, API5, GLCCI1, CDH2, UNG, PPIC, MROH1, BST1, FASN, GRIA3, CLK1, FCER1G, MCM7, AEBP2, TUBA1B, IQGAP2, KLK6, CD53, NUP50, DEPTOR, UBA2, ORC3, GLRX2, EHBP1, ERP29, ASF1B, TRAPPC14, SELENOI, TBCEL, TNIP2, ALG5, GUCY2D, C6orf136, SGO1, BCL6, FAH, RAB40AL, ACTN1, PRSS54, YWHAQ, ADAM11, B3GNT9, CRLF1, GOLM1, BMP2, SFT2D1, HNRNPA1, UNC79, IRF8, RCOR3, DYNC2LI1, AUH, IDH3A, LRRFIP2, RPS12, DYRK3, ZP2, DYNC1LI2, RPS25, DND1, C18orf32, MAPKAPK2, PABPC3, SLC41A1, HSPA1A, IL10RA, CDIP1, ASH1L, ENDOD1, LSS, RNF168, HADH, C2CD4B, IKBKB, ANGPTL4, VPS4B, TFAP2A, LARGE1, TBXA2R, HS6ST2, MGAT1, RAD51AP1, CATSPERD, SPINT1, ENPP5, RFC4, IL4I1, MIMS1, FBXW11, ATG4C, AGK, EEA1, ETS2, PROX1, VAV3, RBM42, ETV3, SYT11, CISH, ADCY2, UEVLD, PGBD5, CCNK, ACVR1, PPT2, LPL, PGPEP1, KRT81, JAGN1, CNOT6, GALT, MRPL51, VPS13B, TSC22D3, CKAP2, HAPLN1, CAPN2, SHLD1, CRYGS, DCAF11, FLRT1, NINJ1, MYH15, HOXA9, HOOK1, TMEM263, AP1S1, TENT5A, MYBBP1A, SH3GL2, ZDHHC3, PTOV1, GOLIM4, CDC25C, MRPL57, OLFML3, LBH, MFN2, GRWD1, CTSC, WASHC3, ABCA1, UBE2S, ARF5, DHODH, YBX3, LUM, TMEM209, GZMA, ZCCHC8, WDR33, RPS3, CHD2, KIF16B, NIPBL, SEC61B, ARK2C, CAPN6, BTN3A2, ANKS4B, CTSW, IGLL1, GBP2, MT2A, CD79A, F2RL1, PON2, KMO, APOBEC2, HCFC1R1, CHCHD7, MLLT6, PLIN2, MUC13, RASA1, FOXM1, IPO13, UROD, STX17, MFSD1, NAA30, HSD17B11, S100A16, PHLDA1, GANC, EIF4E, ABCC12, IL18RAP, MYRIP, TTC7B, SWAP70, FRMD1, OAS2, UQCC3, GMDS, CHCHD10, STX1A, FABP2, BLM, SOCS3, SAG, SIX3, PLEK, TLN1, ARMCX2, PEG3, CCNL1, MCL1, DIRAS1, SRSF3, EOMES, CRNKL1, ISG20, SYNPO, MEIG1, SDCCAG8, CD19, ASPH, LEF1, PTH2R, PELI1, E4F1, MX1, TRIB2, DIAPH2, ULK2, ANXA2, DAPP1, LAMA5, CAMKK2, MAP3K4, FOXRED1, NCK2, CHM, SLC25A51, TM7SF3, UCHL3, DDX51, CYTH3, NUP205, C21orf91, STX7, NDUFS6, HLA-C, FASTKD2, BKGD, KANSL2, CTSH, CLCN1, DPP8, BEX3, FEN1, AGBL2, ZNF546, CD2AP, LYN, SH3RF3, C12orf75, EBNA1BP2, SRGAP2, CYB561D1, SP1, AASDHPPT, P4HA2, IL1R1, SH2D1A, FLYWCH2, SKAP1, CALCRL, C12orf56, ZBED1, ANAPC5, JMY, DAPK2, THOC5, TFDP2, TRIM11, ZAP70, ADPGK, CYP3A43, DIPK1A, ENTPD7, ZBTB22, SPTBN1, ARRB1, DTL, ARMC3, SELENOP, CRYZL1, UNC119B, H2AC11, SHC2, PYROXD2, SNAPC3, TAF3, NIPAL3, MCOLN2, CASP4, TLR7, SQLE, UGP2, NMNAT3, SGO2, TXNDC5, CATSPER2, TLNRD1, AVEN, MRPL23, DPYD, PRKCB, TKTL1, IPO11, MARK2, PARP14, TUT7, CWC15, SUCLG2, SGK3, SRM, MAFK, MSI2, WDR77, ZNF385D, EIF3M, SMOX, CRIP2, GPRC5B, WDR81, TRMT2A, ITGB7, GALC, CNOT4, ZNF790, APOE, TRPV2, TMEM141, PCSK5, GOLPH3L, GNA13, COX6A1, ANKRD13C, COG6, CHD1, CDKN2D, ARL4A, NUP35, SPC24, GK, ZNF493, F10, AKR1C2, EXOC2, SETD4, TRIM13, CYBRD1, SEMA4C, PLB1, TNFSF4, TFEC, UBXN2B, PILRB, SP2, MAPK3, ILDR1, BLVRA, SLC33A1, RPS14, XCL1, TCERG1, DDX54, PRDM1, IMPDH1, TCF7, TLCD1, USP6NL, BIRC5, MIER1, TSPAN31, SACK1A, PLCD1, ZNF587, TRAF1, NUS1, KLF10, C22orf39, SLC9A9, ESYT2, PRRC2B, HSPB1, BRD2, ADSS1, TPI1, MACROD2, IFI30, CLMP, SCAI, TP53BP1, TFDP1, TMEM69, STAM2, PCTP, CAMK1D, HHEX, DLC1, KCTD12, KRTAP4-1, ELAC2, ERBB2, RORC, POLR3K, NPM3, CEBPB, TMEM179B, MTMR1, FKBP1B, RBFA, SURF4, MBP, RAX, CLPB, NOMO1, MIB1, DRD2, UBXN2A, PTCRA, ARHGAP5, ZDHHC17, ATP13A2, ADAM19, RFX7, TUBGCP2, SLCO3A1, RANBP1, UBAC2, HINFP

Column: cir-22-0040_supplementary_tables_s1-s7_suppst1-7.xlsx-Supplementary_Table_S3-Unnamed_149
Caption: Click here for additional data file
Genes (481): ARF4, RABGGTB, ADAMTSL3, MAST2, EAPP, RAD54B, LPIN1, RSPH3, SERPINB13, HTATIP2, GPIHBP1, CD83, EXTL3, GABRR2, CEP20, ERCC1, SETBP1, HAGH, SDC3, POLR3K, REPS2, STX11, TRANK1, LDHA, ALOX5, TRIB2, HERC4, GRAMD1C, ZCCHC8, AGL, INPP5E, RMDN3, DUSP5, DES, RFWD3, CSF1R, FGF18, RAB11FIP3, GALNT12, METAP1D, H4C6, LOC728392, PROCR, FBLN5, PAM, PLPP3, HNRNPLL, ACSL5, ARL4C, CEP295, CD79A, MSH2, JPH1, SLFN12, OTP, PSMA6, BRK1, MED1, GAB2, FAM117B, USP22, GEM, FGGY, NME3, PTGES2, CCND1, TP53I3, BRI3, PPA2, DRC8, SLC1A1, ATAD2, NAP1L2, OR7C1, SUN2, CXCR5, STK4, TRIM13, FAM86B2, RSBN1, RNASE4, ENPP1, KRTCAP3, MAF, RNF213, INPPL1, MYO1F, DNAJB13, CNOT6L, RAB9A, DYNC1H1, PRC1, CHI3L1, SPG7, S1PR2, ABCB1, LDLRAD4, SSH2, ST3GAL3, TNFRSF12A, SLC11A2, L3MBTL3, AKAP8L, HEATR5A, PSMD10, TDRD3, LRP5, CPO, RRM2, ADA2, ATP5PB, TM4SF5, CCL5, GLYCTK, CDKN2C, SHC1, SLC16A8, AP1G1, DEPDC1B, SLC12A2, TMEM150A, RPS29, CPT1A, PPP1R7, SMPD1, NDUFS7, QTMAN, AGTR1, ATP8A2, NUP85, IZUMO1R, CRCP, CXCL2, GSDMD, XRCC5, UFC1, SIL1, MAP2, GDNF, TBPL1, STAT1, EPDR1, RAD51B, POLI, KHK, PWP1, RPL13A, ABTB3, TTK, OSBPL5, ALPK1, DCTN2, PTTG1, DDX41, NELFE, LGALSL, GCC1, TMEM97, SLK, ZNF239, PIWIL2, USP9Y, AOAH, RIPK3, SLC7A11, RAB5B, ENOSF1, PRF1, BCL2L14, NXT1, MSS51, PGBDF, ARPC5L, FOXO3, TRIP12, ZNF326, SLC25A5, MAP3K4, CXorf38, IFIH1, INPP5D, H1-0, GLDC, RNF19B, PLXNB1, ANXA4, UBTD2, SOX11, PTCH1, DPM3, FNBP4, DDX60, SSBP2, AIPL1, CDK9, ZYG11B, CMSS1, ZFYVE16, INTS3, PLG, FOSL2, NTN3, GYPC, COL6A5, NMRAL1, PPM1B, UBE2L6, GCSH, MCAT, IL17RB, HJURP, MEOX2, CRAMP1, SFXN4, TMEM268, STX3, PRKCH, LIG1, VIPR1, RERE, LPL, CCL7, SERPINB1, IL12A, GPR183, C2CD5, GBP4, ZNF292, BCAT1, EFNA4, GPR84, BRS3, DNAJB9, ADSL, BBS1, LSM7, IFI44, RNF19A, MAJIN, LRRC57, SHISA3, CHTOP, KCNH2, HSD17B11, EPS8, ALOX15B, BHLHE41, STX5, CWC25, CIITA, KIAA0930, DNAJB2, PALM2AKAP2, CLPB, MNDA, KCTD13, DDX3Y, SLC17A7, ZNF274, TTI2, NRIP1, YBX3, BNIPL, BRWD1, LCN2, C1orf50, MRPL37, COL5A2, RASGRF2, ARID5B, ATP13A1, BTN3A3, PRDM1, PDE8A, RPAP2, REEP3, ATP6V1B2, WDR83, LIMD1, KIF4A, NEFH, IL16, B4GALT1, CASP2, FADS2, SAG, ANAPC15, AASS, TMCC3, AP2A2, TWSG1, SETD3, DHX58, XBP1, VPS37A, ENTPD1, HINT3, COPS6, DLC1, COQ9, ZDHHC6, CFLAR, USP38, LSM1, DMTF1, NUCB2, ASB13, SUSD6, ZNF101, TRHR, LRIG2, KTN1, PHTF2, ACAT2, LAP3, IFI44L, OSR1, RTCA, CENPP, KDM2A, PNMA3, ETF1, PTGER4, ZBTB2, CRABP2, CCDC50, SETD1B, ASGR2, BTK, RICTOR, VIRMA, SLC7A5, TTN, EIF2S3, MTG2, ERAS, DOLK, CA4, INSIG2, LIPG, CAVIN2, SLC35D4, DHPS, ATP13A2, WDR5, TSEN2, GFM2, DDB2, NARS2, RMND1, RRM2B, ZDHHC14, PAK6, NVL, TMEM9, CYB5R4, GSAP, EMP3, RLN1, FZD5, RNF151, SARNP, CYSRT1, DHRS7, TANK, KBTBD7, CACNA1C, UBXN8, NUDT19, TRAF5, IDE, NOTCH1, MCEE, FAM185A, APLP2, GAS7, GNG2, SPSB3, ALG5, PENK, CFAP184, LAMTOR4, C19orf12, ATF1, S100A10, LMNA, CEP135, MED17, IFNG, CDC42SE2, EEIG1, TMED3, CUBN, HSPA1B, JMJD1C, RNF168, F11R, HLA-DMB, CEP76, PTGES3, FAT1, PHYKPL, PSTPIP1, TSR1, TJAP1, ATP1B3, HDLBP, HYLS1, ALX1, ADAMTS2, GNAZ, NEO1, IRAG2, ITPRIP, MX2, NIPBL, TRMT1, GIGYF1, TMEM266, EYA3, F2RL3, RPL14, PNPO, NAALADL1, SPPL3, KIT, ETFB, NUP160, UTP14A, EAF2, HMGCL, CS, SNX16, C16orf54, ADD3, SLC22A1, NCSTN, E2F3, SH2D2A, RASSF2, MFHAS1, GPR132, MAN2B1, IFITM3, SYNE2, SNX9, FMNL3, FZD2, SELENOP, RSPH6A, SLC7A7, RIPK1, OIP5, YIPF1, VCL, RELL1, PIK3R6, MYB, MBIP, COL9A3, RNF141, SEC14L1, CENPE, SERPIND1, ABCA1, ASXL2, TIMP2, KIF13A, BACH1, CLASP1, HSF2BP, EDA2R, IGF2R, MXRA7, SIX5, RCBTB2, IL10RA, PLP2, MCM3, TOLLIP, TGFBR1
